Paper: PMC8640093
Source: Rummagene, which extracts columns of genes from supplementary tables. Genes are given as human symbols even where the study used another organism, and not in the table's order.

Column: Table4.XLSX-mark_iPSClung-Unnamed_0; Table4.XLSX-mark_iPSClung-gene
Caption: Click here for additional data file
Genes (296): IGFBP7, PIEZO2, FBLN2, ELK3, SLC44A2, HSPH1, BGN, ITGAV, MMRN2, MT-ND6, BMPR2, PSAP, TIMP1, MAN1B1, CTSD, TCF4, HSPA1A, CNPY2, PDLIM7, EGFL7, FLT1, HTRA1, TMEM59, SERPINH1, REEP5, SLC3A2, BCAT1, FNDC3B, PREX1, PTPRM, MGAT4A, DCHS1, CD93, MT-ATP6, PTPRE, LRRC8C, PTPRB, NTN4, CD81, IL13RA1, LMO2, NUDT4, ADGRF5, SRPX2, MAGT1, ANPEP, CD34, SMURF2, PEA15, HEXB, MMP14, FKBP9, ABLIM1, MACF1, CD55, TIMP2, MMRN1, KIDINS220, MMP1, COLGALT1, LAMP2, MGP, GAS6, LPCAT2, SDCBP, ANGPTL4, GSN, PTTG1IP, CKAP4, LAMB1, CALU, CRIM1, SRSF11, HYAL2, TNRC6B, CD59, ZFP36L1, DDIT4, LIMS1, ZMAT3, LTBP2, ATP6AP1, PCYOX1, SLC38A2, PLOD1, NR2F2, PRCP, SDF4, SRP14, WWTR1, LTBP1, SULF2, FABP4, NRP1, CMKLR1, NDUFA13, PLXND1, ADAMTS6, IGFBP4, ADAM15, TUBA1A, SON, NRCAM, SLCO2A1, IL6ST, KDR, MT-CO1, CTSC, MT-ND4L, FSTL1, NEDD9, MT-CO3, HM13, TSPAN3, CTNNB1, CCPG1, CHD9, ADCY4, F2R, EMCN, ADAMTS18, ACTN1, INTS6, ATP6V0E1, KCTD12, FN1, COL5A1, PODXL, CRLF1, SERPINE2, MT-ATP8, SELENON, ITM2B, PMP22, HSP90B1, MCTP1, THBD, ARPC1B, CD109, ATP6AP2, ARL4A, CD46, ESAM, ASS1, JAG2, RASGRP3, CTSB, COL18A1, TM4SF1, MT-CYB, EMP1, ADGRL4, TEK, PRSS23, MRC2, HHIP, DUSP4, MT-ND3, NUAK1, ZNF618, TNFSF10, S100A11, PLVAP, COL4A2, CD9, ADAMTS1, TTYH3, GASK1B, RAMP2, PLPP3, MALL, ITGB1, DYNC1LI2, HEXA, RUNX1T1, NQO1, MT-ND1, COL5A2, SLC6A6, NUCB1, SYNGR2, HECW2, BMP6, GLG1, LAPTM4A, DSTN, MEF2A, TMED9, NRP2, P4HB, LRP5, CFH, CYP1A1, HAPLN3, GIMAP7, VCAN, COL4A1, SYNPO, ABL2, VWF, ROBO4, HEG1, RABAC1, FOXP1, SPTAN1, PMEPA1, LAMC1, ITGA6, CXXC5, CDC50A, ALDH1A1, NPW, GNAQ, EPHB4, SPOCK1, THBS1, CALD1, OS9, SLC7A11, SLC29A1, SERINC1, NT5DC2, MT-ND2, CTSA, HSPG2, ENG, SCARB2, NID1, CD151, DAAM1, PLEKHA1, RNASE1, CALCRL, MT-ND4, PTPRG, PRXL2A, NCOA7, TSPAN15, CANX, LIMS2, HSPA5, SEC62, MT-ND5, SPARC, ANKRD12, MYL12B, LAMP1, NREP, NUCB2, GOLGA2, CYP1B1, PDCD4, TXNIP, EMP3, PDIA3, ARL6IP5, PON2, FBN1, A2M, SELP, NCKAP1, APLNR, TM4SF18, SKIL, PLAC9, SERPINE1, NKTR, ENTPD1, GUK1, ZFHX3, LIMCH1, IL33R, PECAM1, LAMA4, TFPI2, PLEC, ANKRD50, GRN, ITGA5, ITGA11, CXCL12, MBNL1, JAG1, RPN2, OAF, MYO5A, CDH13, CPD, ARL6IP1, CDH5, TMEM255B, ECE1, NHERF2, CTSZ, MMP2, PABPC4

Column: fbioe-09-760309.nxml--Genes
Genes (9): COL15A1, NOSTRIN, GAPDH, PLVAP, CXCL12, EPHB4, RGCC, NR2F2, SERPINE2
